Paper: PMC4334673
Gene lists read by software from the paper's tables and supplementary files (Rummagene). Names were converted to human gene symbols, whatever the organism studied; row order is not kept.

Column: febs0282-0613.nxml--Unnamed_0
Caption: Overall, mRNA stability of CDC4**2**  qRT-PCR analysis to determine the mRNA decay half-life of representative late response genes. The cells were stimulated with growth factor ligands (EGF or HRG) for 4 h, and then ActD (mRNA synthesis inhibitor) or U0126 (MEK inhibitor). The mRNA decay rate (decay half-life) was derived as described in the Materials and methods. The data are the mean ± SD. NA, not applicable. The shortest duration of ligand/inhibitor combination in each cell type is shown in boldGeneCDC42EP3HRG6KRDUSP6EGFRFABP5FHL2PDLIM7PRKCASFNSPHK1ZYX
Genes (11): HRG SFN CDC42EP3 EGFR PDLIM7 ZYX FABP5 SPHK1 FHL2 PRKCA DUSP6
